Paper: PMC3534115
Gene lists read by software from the paper's tables and supplementary files (Rummagene). Names were converted to human gene symbols, whatever the organism studied; row order is not kept.

Column: pone.0052332.s007.docx-1-Abbreviation
Caption: primer sequences, GenBank accession numbers and housekeeper genes (primers as [24]) are given in **Table S3a**  a) Gene accession numbers and primer sequences. b) Housekeeping genes.(DOCX)  Click here for additional data file
Genes (8): ACTB, B2M, GAPDH, HMBS, HPRT1, RPL13A, SDHA, YWHAZ
